Paper: PMC5578209
Gene lists read by software from the paper's tables and supplementary files (Rummagene). Names were converted to human gene symbols, whatever the organism studied; row order is not kept.

Column: ijms-18-01824.nxml--Standard_Name
Caption: are a superfamily of chemotactic cytokines consisting of more than 40 structurally related molecules (**Table 1**)  Summary of chemokines and their receptorsCXCL1CXCL2CXCL3CXCL4CXCL5CXCL6CXCL7CXCL8CXCL9CXCL10CXCL11CXCL12CXCL13CXCL14CXCL15CXCL16CXCL17CCL1CCL2CCL3CCL4CCL5CCL6CCL7CCL8CCL9CCL10CCL11CCL12CCL13CCL14CCL15CCL16CCL17CCL18CCL19CCL20CCL21CCL22CCL23CCL24CCL25CCL26CCL27CCL28XCL1XCL2CX3L1
Genes (42): CCL21, XCL1, CCL24, CXCL10, CCL18, PPBP, CXCL5, CCL15, CXCL12, CCL22, CCL13, CXCL8, CCL19, CCL2, PF4, CCL14, CCL1, CXCL1, CXCL13, CXCL11, CCL3, XCL2, CCL16, CCL25, CCL8, CCL23, CXCL6, CXCL9, CCL17, CXCL14, CXCL16, CCL27, CCL20, CXCL17, CCL11, CCL7, CCL26, CCL4, CCL5, CCL28, CXCL2, CXCL3
